Paper: PMC6517388
Gene lists read by software from the paper's tables and supplementary files (Rummagene). Names were converted to human gene symbols, whatever the organism studied; row order is not kept.

Column: 41467_2019_9882_MOESM6_ESM.xlsx-Sheet1-Supplementary_Data_2_Differentially_expressed_genes_by_RNA-seq_of_Pmel-1
Caption: Analyses (GSEA) revealed that eight of the 15 top-ranked enrichment sets were related to PRC**2**  Supplementary Data 2
Genes (160): CELF4, DLL3, PAX1, CELSR1, CD164L2, SLC47A1, ATP2B2, ZBTB8B, ONECUT3, RASAL1, PDX1, POU4F1, PRDM14, SLC26A5, RIMKLA, ELFN2, SLC9A3, PLEKHG6, AMN, SLC16A11, DNAJC6, CDH8, SLC12A5, RHCG, PADI2, SLC22A3, ALOX12, NXPH1, DCC, DMRT1, ACTL6B, RAB11FIP4, PHOX2B, SLCO4C1, CBLC, BRSK2, SLC5A5, DBX1, SALL4, SLC18A2, PIK3CD, POU2F3, ONECUT2, SHE, RYR2, DOC2B, SLC8A2, CNNM1, SGSM1, ATP8B3, CHRNB2, CHD5, PSD2, CRACR2B, CDH20, RELN, RASGEF1C, SLC6A1, SLC5A8, CACNA1E, RAPGEF4, RUNDC3A, SNAP25, DEGS2, CIMAP1B, SKAP1, PTPRT, ACTN2, PAX8, SLC7A14, SLC13A3, SEZ6L, PTPRN2, RFX4, DLEU7, ASTN1, PRLR, ALK, CADM3, SLC15A1, ADAM11, DMGDH, CALB1, PROM2, PLIN5, PPP2R2C, PRDM8, RBPJL, B3GALT5, PPP1R16B, PAQR5, SLC6A5, BSN, BCAN, PSD, SEL1L3, PRRT1, CACNA2D2, DNAJC22, DSG2, EPHX3, ELAVL2, SLIT1, RAP1GAP2, ATP1A3, OLIG3, PLBD1, ADRA1A, PRKCZ, CHAT, DSCAM, SIX3, SLC46A2, PHACTR1, ADGRB3, RBFOX3, PCNX2, RAB37, SCN3B, ZMAT4, SLC17A6, NTRK3, ATP8A2, ALOX5, SNCB, SLC30A2, SCUBE1, GRK3, DSC2, RASEF, NTM, SCN8A, CALCR, PPM1N, PACSIN1, BICDL1, DKKL1, CAMK2B, DIRAS1, AP1M2, ATP12A, AQP3, DSCAML1, AIFM3, DLGAP2, DPP10, ALOX12B, DOK7, SLC45A1, PAQR6, ACSL6, OLFML2A, RASGRP2, DHH, ESAM, SLC34A2, BARHL1, OXT, CBLN2, EPHA8

Column: 41467_2019_9882_MOESM6_ESM.xlsx-Sheet1-Unnamed_3
Caption: Analyses (GSEA) revealed that eight of the 15 top-ranked enrichment sets were related to PRC**2**  Supplementary Data 2
Genes (259): CDKN2C, CDH23, SLIT2, ELF4, NTNG2, ACADL, EGR2, SIX3, DMRT2, RASGRP1, RNF128, DUSP4, DKK1, CAMK2N1, DSCAML1, EPAS1, PAQR5, CASZ1, DMRT1, EPHA5, E2F4, PCDH11X, RHOB, SIDT1, CD8A, RGS10, ANKRD27, ESPN, CLIC6, ARL9, RAB33A, CAV2, CELF3, PDE8B, AMMECR1, DCLK2, ADRA1A, PRKCH, POLE, NTRK3, DPP6, XYLT1, CD44, ESYT3, SLITRK2, SIX5, PXMP2, PARM1, CNNM1, ZFYVE28, PRKCE, PDX1, ALX3, NTRK2, ARHGAP6, ASTN2, SLC12A5, CACNA1G, RASSF5, PAX3, DNER, PHLDB1, PAX8, SEMA6D, CACNA1E, RASL10A, SLC9A3, DLC1, PGM5, RDH10, EGR3, PIGV, SHOX2, ZEB2, PARD3, ASCL4, PTGR3, ALOX5, RAPGEF4, BTG2, EFNA1, SHC4, PDE4DIP, PTGER2, SLC6A1, OTX2, DGKG, CDH7, RIPK3, CHRD, PAX5, CHST8, PHYHIPL, SFT2D2, ELAVL3, SFRP1, SLC30A2, RIMKLA, SLCO2A1, RGS9BP, CACNB4, ARHGAP20, ONECUT2, DGCR6, ADGRB2, SCN4B, SLC6A5, SLIT1, BARHL1, RAB31, ATF3, EML5, SETD7, DACH2, PTPRT, PHOX2B, ARHGEF7, CADM3, SEMA4F, RASGRF2, GRK3, SIX1, REPS2, RNF121, SCP2, ARL5C, ASTN1, ACSS1, PLEC, SLC46A2, PENK, CDK16, DHH, SLC1A2, CBX8, CFTR, RASEF, SIAH3, ZIC4, ADCY4, BATF3, POU4F1, ADAP2, DLX3, SLCO5A1, DSC3, CDH11, SLC9A2, DGKI, B4GALNT1, SLC66A1, ZIC1, ESAM, PTGER4, ADAM12, CH25H, EFNB1, PLXNA2, DLL4, AMN, SLC30A4, SLC10A4, PTGER3, OAF, PIP5K1B, CLCN5, PIR, RCSD1, ADARB2, DNAJC22, EPS8, ADAMTS15, ZMYND15, EN1, PCDH17, ZBTB16, ABCG4, PROK2, CDH13, PPP1R13B, PYCARD, RBP7, SIX2, OSR2, DLX1, CACNA1D, PAX2, YRDC, CD38, ABTB2, RGS20, ALOXE3, ADRB1, AMOT, PTGFR, PTPRU, DPYSL5, CBR3, DUSP6, RBBP7, EIF4E3, ANKRD11, PKNOX2, PLCB1, CCBE1, SDC2, DKK2, DCC, EBF3, EPHA10, PLS3, PIGZ, RIPK4, ABHD6, PDZD2, SLC40A1, ADAMTS18, PGR, PAX1, RASGRF1, SLC5A5, ESX1, APBB1IP, PAX6, POMC, PRICKLE1, ALX4, SGPP2, EPHA4, ADAMTSL3, ZFHX3, PPM1E, PAX9, SLC1A4, EOMES, DUOX2, CDC20B, CALCA, ALDH1L1, RIN3, PMP22, CACNA1B, PODN, ERG, RYR3, BCL2, PCSK9, SLCO4A1, SHISA2, ADAMTS5, PDGFRA, SLITRK5, B4GALNT2, OVOL1, ZMYND11, CDH6, RFTN1, OCA2, CACNA1A

Column: 41467_2019_9882_MOESM6_ESM.xlsx-Sheet1-Unnamed_6
Caption: Analyses (GSEA) revealed that eight of the 15 top-ranked enrichment sets were related to PRC**2**  Supplementary Data 2
Genes (151): EN1, ADARB2, CNNM1, PAX1, ESPN, SLIT1, PPM1E, CDH7, ZIC1, PRKCE, SIDT1, SIX1, PDE4DIP, CACNA1D, CAMK2N1, POU4F1, ARL9, CASZ1, CACNA1B, OTX2, SLCO2A1, PAX3, PMP22, SEMA6D, CACNA1E, PARM1, PROK2, CDKN2C, PDZD2, RGS10, PDX1, SLCO5A1, CLCN5, DLL4, ARHGAP20, SLC1A4, ADAMTS18, SLC6A1, PTGER3, EPAS1, PAX2, BCL2, RASL10A, PCDH17, DMRT1, ADCY4, OAF, DSCAML1, ALX3, DHH, DCLK2, CH25H, PODN, BATF3, DKK2, SLC6A5, CBR3, RYR3, DGKI, ADAMTS15, CACNA1G, DSC3, RASGRF1, RIPK3, ZBTB16, SIX3, SFRP1, PLXNA2, ZEB2, DUSP4, RASSF5, ZMYND15, ZFYVE28, SHOX2, PXMP2, SIX2, BARHL1, ALX4, SLC30A4, SLC30A2, PTPRT, RIMKLA, RGS20, PTPRU, PIR, ZFHX3, NTRK2, PTGFR, OCA2, PGR, RNF128, EFNA1, DLX3, PIGZ, B4GALNT1, ADRA1A, ESAM, PTGER4, SLC10A4, ABTB2, POLE, PKNOX2, ATF3, PGM5, EGR3, DKK1, PAX6, ZIC4, SLIT2, DLX1, ADAP2, NTNG2, DACH2, ESX1, PLEC, SHC4, PIP5K1B, EOMES, SCN4B, SLC9A3, PTGER2, DCC, ADRB1, PDGFRA, PAX9, PAX8, REPS2, CHST8, CDH23, SLC1A2, SGPP2, ONECUT2, PTGR3, BTG2, CD8A, EPHA5, ASTN2, CALCA, DGKG, CBX8, RGS9BP, B4GALNT2, DMRT2, PENK, DUOX2, SLC9A2, ASTN1, DNAJC22, ANKRD27, CHRD, PHOX2B
